Paper: PMC11462241 (part 2 of 3)
Source: Rummagene, which extracts columns of genes from supplementary tables. Genes are given as human symbols even where the study used another organism, and not in the table's order.

Column: mmc5.xlsx-deg_SP_NOA_vs_OA-ensembol
Genes (1737): EEF1AKMT4 ATP1A3 PNMA6F TRIM42 KLHL11 ADAM32 ENAH SETD4 TMIGD3 NAA38 NFKBIA XPO5 MRPS15 GFPT1 ATP7B MRPL17 TEX261 CIMAP2 RBBP7 DNAH17 IGLL1 TEX46 ASPM E2F1 KRT72 TTLL11 FBF1 EFCAB6 RADIL LECT2 SSX2IP NDC80 C10orf62 IGF2BP1 C8G COMP MDN1 CPA5 TEX53 POC1B COL25A1 WSCD1 HENMT1 FAM24A SPMAP2 ARMC12 LOC124904542 WDR93 ZNF689 SMIM47 MAGEC2 FAM217A ARRDC1 SLC6A16 INF2 STAT4 ZNF610 NTAN1 CCDC188 SLC12A6 TRIM36 SLC27A4 MS4A14 UQCR10 DPY19L2 LOXL1 SGCA CYLC1 FIMP1 ACSBG2 MXRA7 LYPD4 BRME1 SACS DZIP1 TBC1D32 HIPK4 AP1M2 MNS1 TTC29 CABYR CNNM3 PEX14 TBC1D8 COX6C GARIN3 PSMD8 MYO3A P3R3URF RABL2A CCHCR1 PPP1R7 DRC1 TEX30 SBSPON HMGB2 PKIG RGSL1 ALYREF SLC25A19 FAM228A TMEM31 PGK2 ZMYND15 CFAP45 ERBB4 SMC2 TP53TG5 BEND7 JPT2 PRRX2 TEKT5 HJURP GTSF1L ATP1B3 TPD52L3 HYOU1 SNAP91 CUL3 CCDC116 AMOTL1 SLC35G5 GATM PSMB7 ODF4 SLK MAPK15 LLGL1 HMGB4 TNPO3 CRAT PBK H2AC1 LOC400499 L1TD1 RPP38 ZNF711 ZFAND4 C9orf43 ADCY5 LCA5L SPIRE1 SIK2 EFCAB10 C9orf153 DNAJA4 PPP1R2C GLIPR1L1 WSB1 C1orf202 KLK2 NUF2 DNAJC18 MTFR1 SPATA22 COX7A2 YEATS4 LRTM3 EIF3G TPRKB MIER2 TKTL2 MPC1 KRABD1 SLF2 ADAM29 IGSF1 PIK3CA SPATA31E1 PIGV ZC2HC1C SOX5 ATG4D PTH RAB11FIP5 ITGA10 BNC1 UNKL SRRM5 SFR1 ZNF124 GAS7 DNAAF3 RNF151 TEX38 RNF32 FOXO3 CFAP210 ATG9B CFAP36 TPGS2 TSPYL6 ICAM5 GK2 PSMF1 BRSK1 PRCP GSG1 DNAJB14 GLB1L PRKAR2B RHBDD1 PFKP TYMS KIAA1217 ATF7IP2 LYL1 KYNU MLF1 CCDC187 TYSND1 XRCC3 RETREG2 CEBPG RASSF3 CAMLG CHCT1 ATXN2 PCDH17 CLTCL1 CATSPERD CCDC86 TRIM46 FCGRT WIPF3 H1-7 SPATA9 XRRA1 AKAP14 CCT7 AKAP6 KIF2C DIAPH2 CCDC200 IZUMO3 RANBP9 EGFL7 GFRA3 FAM209A ACSL5 CIMIP6 ALPL FKBP6 HAUS8 STK17B SOHLH2 CATIP ABCA8 DPEP3 CFAP157 ARHGAP28 ZNF529 CBARP HROB KATNB1 PRR29 ADAD2 NEFM CCDC83 PFN3 SPAG8 GMCL2 CHML UBQLNL CACNA2D1 DCAF4L1 ANKRD30A VWA3B USP6 ANKRD7 FAAP24 SPACA7 MOBP MKKS SYNGR4 ACKR5 CDKL2 MXD1 CCDC172 ADAM2 SYCP3 PP2D1 SLC4A8 CCDC179 AKAP4 BNC2 ECRG4 DOCK5 C3orf22 CFAP53 CATSPERG ROPN1B SPACDR PHKG2 BBIP1 TDRD6 UBR4 TEX15 RNF19B CPLX1 ANKRD27 REC114 BOD1L2 TMEM270 ARID5B HABP4 TAB3 ABCG4 SWI5 DYNC2I2 TMDD1 PLK3 INTS6L MYH3 DENND3 CCDC42 RIBC2 SPATA1 APH1B SPATA4 FKBP4 CCDC192 GADD45B KDM6A COL1A2 MAD2L1 EFR3B ITPKA EPCIP ELOF1 ZBTB3 BEX1 KLHDC9 OXCT1 MYBL1 CDR2 GDPD5 NAPSA RIMS1 PIERCE1 RCC2 LIN28A KAT2A SPATA19 MSH4 CCDC38 TBC1D21 ARHGEF39 LGR6 PTGER4 KRT7 FAM50A UBE2L5 SPAM1 KCNU1 CIMIP1 CRY1 USP44 PPP1R1C CCDC61 PAK3 NT5C1B ABI1 CCNA1 SP140 ATRX KEL PLAT ZDHHC19 NCOA4 SYNGR1 ZNF565 C4orf17 FMC1 NUP210L CFAP206 RIBC1 TRMT10A DRC5 ANHX CCDC54 DNAJB8 TMEM225 DNTTIP1 PLEKHG4 ALDH1A2 ANKRD30B GGN WWOX SFMBT1 CEP15 ACOT13 TUBA3C USP32 CWC25 LRFN4 AP3B1 ANGEL1 POLR2I SYNE2 ZMYND19 POTEC MGAT4D PARP4 OTUB2 UNC79 RNF148 IL13 SPATA17 ATP2A1 TDRD15 PDE1A CHST13 CCNE2 STX1B CATSPERT C2orf42 CDCA5 CTSF SMC1B CNTD1 APOA1 MYOM3 NDUFB10 TSSK1B C19orf47 ZNF433 DLGAP5 TEX50 FKBP5 LRRIQ1 SELENOV POLR3C SPMIP3 PCSK4 ASF1B COPRS NR4A1 LYLDT1 ESS2 COL17A1 TLCD3B RSPH1 CRIP3 UBE2T PRSS37 PIWIL2 LELP1 NRG4 PFDN6 RBM44 TDRD10 BUD13 ADGB C18orf54 PLEKHH2 TJP3 CIAPIN1 HEATR9 FAF1 GRM2 CDC37L1 PNMA5 THOC7 ZNF213 IFT81 MACF1 WBP2NL CAPN11 PPM1J SPMIP4 MEIOC BIRC5 RTN4RL2 CCDC185 BOD1L1 CAPN2 DIAPH3 TRPM1 ADAM18 ZNF683 CKLF DNAJC5B HSPA2 RETREG1 EIF4A1 DPY19L4 NDUFC1 POTEA ACTRT3 AKT1 CLXN SERPINE2 WDR62 LDHAL6B ISG20L2 CSTL1 ATP23 NCOA2 SLC7A7 YBEY VRK1 LIN7A RSPH9 MEPCE RAB36 H3-5 PPP1R10 GAPDHS PPP2R2B ZNF687 ACTR5 MPP2 CDK20 MBNL3 SOCS7 TXNDC2 EXD1 ZPBP LRRC73 DPCD GAMT PALS2 PCYT2 FRAT1 TRPM3 IQCF5 TESMIN CNKSR3 TMEM225B HMCN2 PHF1 SAC3D1 C20orf141 CHST15 RBPMS C8orf88 PPP1R36 YPEL1 ENDOG C5 PHLDB3 IRGC SMURF1 ARGLU1 DUSP22 SOFU1 MYOM1 CABS1 IZUMO4 PPP1R42 NEK10 C16orf86 SLCO6A1 H2AJ SSX3 CC2D2B POPDC1 PLXDC2 CALCA FAM163A PGK1 ZNF475 HSPA14 SPMIP7 NSUN7 BTBD1 PTN FAM181A TERB2 CHRNB4 SPACA3 DIO2 CCDC7 IHO1 SPATA16 RABL2B ABHD8 ARHGAP22 CHCHD7 TMPRSS12 SPANXD TPST1 DRC2 ABRACL EPHA8 PLCZ1 LRRC36 FAAH LRGUK KIAA1671 RBM41 MMP15 SCP2D1 ARL4A ESPN KLF8 HORMAD2 TSSK4 HOXB3 SPZ1 RPUSD3 LRRC51 SYCE2 SCN1B PAOX AKAP19 SAXO1 NDNF DNAH2 BAIAP2L1 MYCBPAP RSPH6A FBRSL1 ACR RASGEF1C SLC2A14 NACA2 B2M NSG2 MATCAP2 NDUFS7 ULK3 ZNRF4 CBY2 PFN4 CARD10 DDX20 MDH1B ZNF574 DAW1 TDRD1 CCDC136 GPC2 CAVIN3 KDM1A FGFRL1 TTLL2 PCDHGA3 LY6K SAMD4A CFAP91 CRISP2 CXXC5 EFHB SOHLH1 TTC6 C5orf47 TMEM150C RORA TUBA3E JUNB CORO2A MICALL1 DAP3 S100A8 CARTPT CCDC34 LEMD1 CFAP126 ADARB1 LAMP2 DAZL CCDC158 DALRD3 FBXO39 CILP2 NOL4 ABCC3 SCAND3 EXOSC4 CPEB1 CCT2 TEKT3 FEZF1 ZCWPW1 PABPC3 ZBTB32 UBE2U ANKRD61 WDR87 ISLR2 INO80E CLPB TIPE3 FNBP1 HSPBP1 FER1L5 CFAP251 IFT74 WDR53 RBM46 MYADM FBXW10 CNTN4 TRIM17 C1orf94 ICA1 TCL1A SPATA31G1 SOX2 ZNF217 SERGEF TAF10 NCAPG GARIN6 SPACA4 MLXIPL LCORL NSG1 PSD3 TSSK2 MORN5 TCF15 SSMEM1 SAMD9L NHERF2 CIMIP4 GTSF1 COIL CIMAP1C RPGRIP1L ZNF879 ZMYND10 INSL6 OSCP1 STRBP FAIM2 RHPN1 SLC52A3 CKAP2L ENPP5 IGF2BP2 CCN1 ANKRD55 SMIM23 ATG3 GREB1 CETN1 PDCL2 SYPL1 BORCS6 ZNF318 DNHD1 GPC6 FLACC1 WDR47 RNF144B FOS HSF2 DLC1 SEPTIN4 BANF2 FAM3B DMRTB1 KCTD19 ACTL9 ANKMY1 ARHGEF40 FAM117A MYG1 DONSON BPGM ZNF536 FBXO44 MLLT1 MOV10L1 ORMDL3 SPMIP9 CCDC40 PRM1 ASRGL1 UBALD2 KIF2B SPATA18 SPEM3 PDE4A MMADHC ZNF821 CCP110 NLRP1 NGLY1 SSBP2 GARIN1B TBPL1 PSMA8 ROPN1L RAD51AP2 PGAM2 SLC4A3 BEND4 TMEM131L PDAP1 TBL2 MFHAS1 ABHD1 OAZ3 ZNF473 INPP5E GID4 FNDC11 TXNDC8 PAPOLB RPL39L USP2 ODAD3 MAGEA4 FANK1 TMC7 TMCO5A KANSL1L MAP3K19 C13orf46 SGO1 TTC21A TTLL6 SLC22A16 TEKT1 CFAP184 FBXO24 CHD5 PINK1 ADAD1 HSPA4L GOLGA6L9 EMC9 SPATA3 DRC10 TSSC4 TUBA3D PNN MAP3K3 C10orf67 C20orf144 FGL1 PINX1 FREY1 DUSP13B MRPL3 ODAD2 CYLC2 SCT POMP KIF17 DNAI7 KAT6B DNALI1 FAM13A DDX39A PHOSPHO1 C18orf63 ART3 IL18BP PSORS1C1 PKMYT1 ZWILCH HHIPL2 CST8 SMCP CMTM2 ESRP2 CAMSAP1 AKAP3 SNX13 ZFP36 PRND TENT5B DNAAF8 KNL1 SAMD15 PIK3R3 INPP4B PFKL SEL1L2 SGIP1 C22orf23 DIPK1B TNP1 ACE APOBEC4 CXXC1 RTL5 DGAT2 CHERP RACGAP1 KIF12 MFSD6L CNDP2 SPPL2C ART5 ELAVL2 NELFE TNRC6C MYO7A ATM CCER1 SOX30 PLD6 ABCC11 HDGFL1 SPATA46 FHIP2B PPA2 ANO1 KIF11 C16orf82 NEK2 CPNE5 UBQLN3 TMEM212 ACRV1 HPS5 DEPDC7 TEX26 TSEN54 CFAP141 NPHP1 ZNF555 FAM53A FAM187B CDK1 C11orf42 FAM186A PYCR1 PDCD5 ALLC PDHA1 TESC GPD1L WDR54 ROPN1 CDKL3 TEX101 TRIP13 FOXN4 NUPR2 AGBL3 AUNIP ERICH2 LRRC4 SLC9B1 SPATA6L B4GALNT3 ZNF233 GLTP TEX44 ACSF3 C5orf52 MIIP KCTD17 RFX8 PIP5K1C EPOP CCDC89 OVOL1 RUNX1T1 MORC1 ASTN2 HES2 TKTL1 ZNF541 ERVW-1 TTK RNF114 CPNE7 ZC3H11D ACTL7B FOXM1 NME8 ITPR2 TNP2 HR KCNN4 CFAP90 RABGAP1L ALKBH7 NUP93 ERICH6 IGHMBP2 AURKC PAIP2B DYRK3 LACC1 PRMT2 RGS22 CENPS MET ZNF546 ACTL7A FHL5 TEX48 TSNAXIP1 SAMD5 LRWD1 ZNF569 TRIM50 C1orf56 GARIN2 SLAIN2 SFXN2 TBCCD1 SPINDOC NDUFB4 ARHGAP9 DUSP1 FNDC8 DYDC1 PIWIL1 PDHA2 TMEM102 SPP1 NEURL1B FSCN3 SCML1 HVCN1 ETV2 TMEM98 BPIFA3 MEIOB PENK PRR19 CLCN4 PRR30 SPDL1 CCDC63 DYNLRB2 TTC16 SH2B2 PPFIBP1 CPNE2 STAG3 ZCWPW2 CFAP57 HNF1B HCFC2 SACK1F DNAH8 NDST1 AMN1 IL23A PNLDC1 ATP2C1 TERB1 AKAP9 GALNTL5 FAM186B CSNK1G1 TEKT2 UAP1L1 RAMP2 CDCA4 UBE2R2 C5orf58 AKR1E2 POM121L12 STARD6 NOS3 H2AZ1 KIF1C TDRD5 ANKRD13C DACT1 DEFB119 SUN3 LRR1 IFT122 TSPAN1 IPO13 C8orf90 RNF167 ARPC5L CFAP276 C8orf48 DNAAF11 GRINA CITED1 DDI1 B4GALT2 SLC4A2 SYNC FCGBP RFX4 PRSS56 SYCP2 MYLK3 PPP2R3C TMEM190 SIGLECL1 DLG4 DNAH9 HDAC11 GARIN5A OVGP1 GCNT4 SSTR3 ACTRT2 FEN1 PRPF31 HIRIP3 TSSK6 SPATA12 THUMPD3 MORN3 CCDC196 GPANK1 AIG1 DNAAF1 LAMA5 PTCHD3 RHOBTB3 CLSPN H4C3 SLC35E4 RANBP1 TRIM14 LRRC71 PLEKHA6 HSPA1L KDELR2 CSNK2B GLIPR1L2 FAM204A DCHS1 ZNF487 TDRKH FAM81B MPP7 STK38 SLC49A3 ABCC12 NUP88 TOP2A TAF5 TULP2 DUS3L TDRD9 SPINT2 DNAH10 B3GALT4 CLIP4 DNAI4 GMNN BTBD6 CCDC110 C6orf141 LRRC46 ZNF398 INTS12 ADAMTSL3 SSNA1 LNP1 IDO2 VHL SPAG17 HMMR FBXL16 CATSPERE BCL2L14 OPN5 ASB17 ATP1A4 PDILT GDF5 SHCBP1L ATP8B3 AFAP1L1 DNAJB13 C1orf185 DOC2A FAM229B C10orf53 PLK1 JUN KNSTRN CCNO BRWD3 FLNB CDHR2 STXBP4 PGPEP1L RNF139 ALKAL2 CARHSP1 SLC25A35 ZNF165 NCAPG2 SH3GL3 LYZL4 CNTRL GALNT8 SERPINA5 TEX13A LAPTM4B CCDC97 SYT11 CATSPER3 NEDD1 MRGBP EVX2 MEI1 RNF17 PLEKHH1 STRIP2 EVI5L CDKN3 C20orf173 MRPL52 ZMYND12 ASZ1 DNAI1 ZNF708 DDX43 MARCHF10 TTC39A ERICH3 SLC2A5 TMEM38B GSTT4 KDM4D NPC1 DMC1 CDC45 SPMIP6 FBXO46 PRKD3 KCNV2 RBM10 CDCA2 C19orf38 ACRBP SLC6A8 OSGIN2 MMEL1 SIRAL2 RBMXL2 SPACA1 C9orf50 HMGA1 C8orf74 DNAI2 HES6 EIPR1 TEX19 EFEMP2 IQGAP3 PPP3CA RDH5 CRACD RCN2 STARD3 SEPTIN12 PRKCZ CREB3 ZNRF2 MACO1 SMDT1 IQCH CIMAP3 DNAL4 MAP6 SAMD13 TSSK3 TRIML1 FSIP2 ZFR2 AURKAIP1 SAT1 MAP7D2 MS4A5 AXIN2 KATNBL1 MYCBP MPZL1 TAF9 COXFA4L3 KPNA2 ITPRID1 SPAG4 BOLL SLFNL1 ONECUT1 RTP1 NME5 SPATA31F3 RELL2 EHD1 CDC20 MROH2B UBR3 GLT6D1 LRRC8D TENT5C C1orf159 CFAP46 HAUS5 SPATA6 DRC11L TNNI3 HPCA CRIP2 SPDYA TTLL10 CSNK2A2 TBC1D1 COX8C FTMT EHBP1 CIMAP1D FAM135B RYR1 LRRC34 CHCHD3 ASPA DKKL1 CSE1L CEP55 WNK3 LUZP4 UBL4B CCIN REDIC1 ABCA10 CAMK4 HMOX2 C16orf90 CACNA1H IRX2 PLEKHO1 VTN SEPTIN6 COX6B2 FARP2 C14orf39 ATP6V1F PPP3R2 CECR2 FBLN1 CCDC33 INTS8 IGFL2 TUSC2 CPSF3 RNF113B DUSP5 BAG1 BPI POC1A ANKRD13A SPINK2 ADIG IGSF9 SPATC1 SLC15A4 VCF1 EPPK1 HSPB9 LRRC75B LONRF2 PLS1 PRSS21 RNF212B RPGRIP1 LEKR1 TSPAN16 SYNE1 PHYHIPL CHIC2 PTTG1 RSPH4A FHL1 SAYSD1 DCDC1 SMPD2 RFX5 DIXDC1 ADSS1 SLC26A8 PTRHD1 KIAA1210 PAQR9 GARIN4 CMIP TPTE2 ELL2 ARMH1 RPF2 ARHGEF10 KIFC1 ARID3A CNN1 CFAP221 AK9 MTMR6 CFAP100 CES4A SYCE1 TSKS THAP9 CFAP97D1 CDCA8 SPATA31F1 CSDC2 GRIK5 ABCB7 ABCC8 SHARPIN FBXO25 CENPF PCLO IL13RA2 ZMAT1 HTATIP2 WFDC3 TEX35 SPEF1 IFT57 PEG10 SPAG6 SPATA31D1 CXCL16 UBE2C MEA1 FAM178B MFAP3L CDCA3 PI16 DEUP1 DLGAP2 PEX13 CFAP299 DYM FAM133A CENPU UCHL1 ADAM7 DDX25 FANCD2OS SURF2 SLC36A3 LDHC ULK2 ODAD1 CENPW LRP8 LHX6 LYRM1 TMEM233 SLC25A29 CREM CLGN FGD3 PDE6D MAPK7 PSMG1 LRRC28 STX3 BRDT SWT1 PPP1R35 SPANXN3 GLCCI1 KCNQ2 MAP7D1 MOSPD3 NRARP IL4I1 SMIM22 SPANXN5 CLPP SPATA31H1 SIPA1L2 CISD1 TEX51 APLP2 GOLGA6L10 MAJIN TMEM89 ADAMTS13 REXO5 LRRCC1 NRIP3 STK32B SEMA4A MYRFL LRRC74A SLC5A2 DACH1 TEX14 CCDC62 KLHL10 ZNF225 COL20A1 LRRIQ3 TRAF1 LGI1 AQP5 KLF11 CALN1 NOVA1 GPX4 WRAP73 TRIM71 PITPNA ACTMAP TBC1D25 CFAP65 CD19 PCDHGA5 YIPF1 SPMIP11 WDR88 ADCY10 CCDC73 NUDT21 TPPP2 NAALAD2 SENP1 GDPD4 AASDHPPT KCMF1 AGBL5 TRIM6 IQCF1 GAB2 MCM7 CFAP300 HAPSTR1 RDM1 GLT1D1 TMEM202 RALGPS2 FOXG1 C16orf96 FOSB DEF6 CHCHD5 CAB39L PCSK1N STPG1 LIN9 RNF138 CCDC178 FMR1NB PKNOX1 IPO4 MS4A6E MSI1 PRSS58 CACNB4 KRT15 SKA1 ELOVL4 RPL10L TUBG1 TMCO2 MUC1 CCNB2 B9D1 GKAP1 YBX2 RAB3IL1 IFT172 TEKTIP1 DERL3 PIH1D2 ADAM30 SPRTN PLIN1 PRKACG GFPT2 ENDOD1 PCP2 LRRC23 ACSL1 CERS3 CFAP119 ZBBX C7orf57 WDR90 PRM2 RTKN2 SGO2 SPA17 CCDC70 KPNA5 PSD RMND5B SRSF12 ODF2 HIRA SCN9A MEIG1 GOT1 BBS5 MAPK12 SLC22A23 MORN2 ARF1 PRSS54 PTK7 ODF1 EVI5 PPM1G ANKRD62 CCDC91 ADHFE1 CFAP43 INA CACNB1 GAS2L3 PRPH GEMIN2 LRRK1 CFAP54 TROAP RIMS3 PHC2 ARHGEF33 CENPK TMEM210 ZIC5 IL1RN UNC119B ANKEF1 NCAPH MARCHF8 DDX4 NMNAT3 TEX55 PCDHGA2 MTHFR HSF5 DTL ENKUR ZMYND8 SYCE3 DRC7 TCP11 ARHGAP18 LYZL6 ANKRD30BL REEP1 CYTH1 SPATA32 TSGA10 WDR97 RPAP2 GPR39 DRICH1 GTSE1 SPMIP1 C9orf40 MYO9B C12orf42 H2AP HORMAD1 NUP188 PLEKHM2 IQGAP2 ZCCHC13 GREB1L TRIP6 CYP19A1 SAXO6 ADAMTS17 CIB2 TEX47 ANKRD42 MBD3L1 EFCAB13 DYNLT3 ADAM33 PHF7 CCNE1 ZPBP2 NAALADL1 KHDRBS3 UBXN10 AK7 PLK2 CEP70 LIPT2 DMRTC2 WDTC1 TMEM232 AR MAP1B ARMC3 C1QTNF3 PODXL2 MAK LACTB2 ELOB ZNF184 LANCL1 RTL9 MTCL2 NATD1 MTMR11 METTL2B SPEM2 NFIX CIT PLEKHA4 STAMBPL1 SLC25A31 TSACC PRIM1 H2BC1 EFCAB5 TIMD4 CBLN1 CNTFR C2orf81 ITGA8 CCT4 AHRR SMKR1 EGR1 DRG1 SIRPD NDUFAF3 CBLB MTTP RABIF PROCA1 FBXO15 RNF183 TBX1 DRC12 IQCF6 C1orf167 YBX3 HYLS1 CMYA5 LNPK RNF133

Column: mmc5.xlsx-deg_SP_NOA_vs_OA-gene_name
Genes (1737): DDX20 MXD1 FAM186A LRR1 HMCN2 AKAP19 BEND4 CBLN1 KCMF1 C8orf88 PHLDB3 SAXO1 GGN ANHX POLR2I ZNF184 DPY19L4 CXXC5 CPNE7 LRRC74A TPST1 GARIN4 TMEM98 C9orf153 SNAP91 EIF3G RFX4 ELOF1 DIO2 C9orf43 GOLGA6L9 HSPA1L KIF11 KDM6A PGK1 ELAVL2 ADAM18 PCYT2 MACO1 SAXO6 AQP5 PI16 MOV10L1 SCT ENDOG MLXIPL DIAPH2 SSTR3 DPEP3 TEX30 FBRSL1 CDK20 CEP70 H1-7 ACSL5 SPMIP6 NRIP3 RALGPS2 UBE2C ODAD3 RNF167 SBSPON CENPF GARIN6 TRAF1 UCHL1 CCDC196 INPP4B SPAM1 CCDC83 RASGEF1C SPEM2 CHCHD3 CPA5 NRARP PKIG CCDC192 CCDC187 SPAG4 DYNLRB2 CRAT LRRC36 CCDC38 TEX50 PRSS54 FHL1 PRKAR2B BOD1L1 EFHB KCTD19 DYNLT3 PYCR1 GPX4 METTL2B MORC1 LNPK GARIN5A DRC12 BIRC5 MSI1 TPTE2 LRRC46 CFAP206 NDUFB4 DNAAF8 FBXW10 MMEL1 STX1B DRG1 ATP2A1 ARHGEF33 DNAI4 C22orf23 KRABD1 SMDT1 PITPNA FTMT VWA3B SCN1B NCOA4 RNF144B CAPN11 SRSF12 LCORL CIB2 PGAM2 DPCD CCDC172 WRAP73 RAB36 FAM204A PEX14 KCNU1 KIAA1217 DENND3 CALCA MORN3 KYNU DYRK3 ART5 ASB17 LRRC71 IQCF6 CCDC91 C2orf42 HSF5 EIPR1 TRPM1 SLAIN2 SCP2D1 DERL3 HSPA4L CREM RETREG2 ATG3 C18orf54 RHBDD1 HHIPL2 YBX3 RPUSD3 CFAP65 TDRD9 RPAP2 LIN9 MTCL2 TTLL11 HORMAD1 HR AURKAIP1 CREB3 MLF1 PDHA1 SLC4A3 NDUFC1 MAPK7 DNAI7 NT5C1B PLEKHM2 INTS6L TERB1 SMURF1 RBM44 PEG10 SHARPIN DDX39A POM121L12 HNF1B MFHAS1 TEX47 LRRC28 TPD52L3 CDR2 RACGAP1 OPN5 KPNA2 TDRKH SLC27A4 MAP6 CFAP300 ITGA8 ALDH1A2 GK2 FBXO44 ATP1B3 VCF1 MKKS ODF4 TESMIN WDR54 SOFU1 THUMPD3 CEBPG GPR39 WDR97 KAT2A SEPTIN4 CCDC54 APLP2 CNDP2 ACRV1 PRKD3 ZNF487 KIFC1 DKKL1 PINK1 GMNN ATM CBLB PTK7 B9D1 RUNX1T1 DMRTC2 RCN2 IL18BP STK32B FAM117A CCNE1 KCNN4 SMIM23 CCDC40 SGO1 SLC36A3 ANKRD30A PPP1R7 MPP2 MT-ND1 SAYSD1 STK38 SPAG6 MARCHF10 ARMC3 KIF2C SMIM22 SPDL1 CDK1 RIBC1 MYH3 RTN4RL2 CATIP LHX6 EFCAB5 DAP3 LAPTM4B CAMK4 ITPKA PLS1 DNTTIP1 TIMD4 COX8C DOC2A PRR29 CISD1 MMP15 C5orf47 CCDC110 AKT1 CCDC97 ADCY5 STXBP4 TRIM50 SPATA31D1 S100A8 RNF114 SAC3D1 IFT172 DNAI2 GAS2L3 ARL4A RBBP7 MYOM1 MAGEA4 MNS1 PSMG1 ZWILCH ADAM29 NEURL1B PRSS56 MYO9B CCHCR1 FAM209A BEX1 NOS3 FAM81B ZNF546 LRFN4 MIER2 CHCHD5 TYMS STARD3 FAM3B SSNA1 FGD3 ZDHHC19 TMEM225 SYNC UBE2U LYPD4 CNN1 ABCG4 CRY1 NOVA1 CETN1 ATF7IP2 TEX51 ZNF687 CFAP221 MROH2B NAALADL1 CIMAP2 IQCH SH2B2 ATG4D SPATA16 ANKRD30B TSPAN16 IQGAP3 CCDC62 AMOTL1 LRRC75B C18orf63 CSNK1G1 AKR1E2 WDR62 ZMYND19 ASTN2 TEX35 TRIM36 PSMD8 ARID5B ACTRT3 LECT2 TDRD1 IGSF1 NLRP1 BANF2 IL4I1 GARIN2 SENP1 DLGAP2 INTS12 BPI PDE6D MYG1 HEATR9 CIMIP6 TRIML1 ARHGAP22 UAP1L1 TRMT10A CDCA5 CIAPIN1 UBE2L5 TTLL10 ATP23 PLCZ1 GOT1 KCTD17 NSG2 TEX53 OVGP1 SLC6A16 MSH4 PLEKHO1 RNF133 EPOP BUD13 SGO2 CDKL2 TEKTIP1 ESS2 HAUS8 HES2 RNF183 DDI1 RPL39L SNX13 CLCN4 MOBP ACTR5 CCDC136 SPACA4 NDNF LRRC8D ZNF689 ZNF555 PRND CABS1 GDF5 CILP2 CCDC116 DOCK5 FER1L5 C1orf94 TSSK2 RAD51AP2 TNRC6C SYNGR1 STAG3 CENPS CPEB1 APOA1 ANKRD7 ONECUT1 SCML1 PDCD5 SIGLECL1 LIPT2 TSSK6 TEKT5 DEFB119 KLF8 IFT57 FOXN4 CAVIN3 POC1A RNF138 NDST1 RORA ERVW-1 SLC15A4 ENDOD1 DNHD1 PTTG1 TMCO2 PRPF31 SAMD15 WDR93 HSPBP1 KAT6B POC1B SLC26A8 WDR53 ZNF683 REEP1 DACH1 KRT15 SPATA31E1 TNP2 ARHGEF10 TUSC2 ADIG PCP2 CCDC61 SP140 CFAP46 ZFP36 ADAD1 NUPR2 C19orf47 B4GALNT3 TRIM46 GPC2 KCNV2 CIMIP1 ZNF124 ATP2C1 ALYREF DNALI1 ABHD1 FLNB ACSF3 IQCF5 SAMD5 CARD10 AGBL5 GDPD5 SYCE1 AP1M2 TEX101 ADAM32 PSMA8 CARHSP1 TENT5B TEX46 RMND5B MXRA7 CFAP90 ARHGEF40 TROAP CHD5 MEPCE SPATA32 SPMIP1 ANKEF1 GRINA TTC39A SAT1 ARMC12 YBEY RSPH9 LLGL1 CCER1 HOXB3 L1TD1 DYDC1 ZNF433 FCGBP SPAG17 CCN1 ZNF541 TRPM3 PPP1R42 LEMD1 ANKRD62 C16orf86 DRC7 IGF2BP1 CLGN CACNB1 RPF2 SPINDOC DYM EXOSC4 ODAD2 CECR2 DNAH9 CST8 BCL2L14 NTAN1 SLC35G5 LRRC73 HABP4 COX7A2 GLCCI1 KATNB1 TERB2 MEA1 TEX26 USP6 KIF2B SPEM3 EXD1 C1orf185 IL1RN NGLY1 GLIPR1L1 TTC16 LIN28A ZMYND8 SWT1 MRPL52 CNTN4 DNAJA4 BAIAP2L1 MT-ND5 PHYHIPL PRR30 MPC1 TNPO3 KDM4D FBXO15 PNMA5 ANKRD13C MOSPD3 JUNB C7orf57 ADAMTS17 AIG1 KIAA1210 ABI1 C1orf167 ZNF711 SLC25A19 ZC2HC1C SPATC1 PPM1G BRME1 RSPH4A ZNF565 CCNB2 CATSPER3 TSPYL6 SPZ1 ACTL9 C8orf48 H2AP PRMT2 ABCC3 DRC1 ACKR5 FIMP1 NCOR2 RELL2 DAZL PCLO PHF1 ARPC5L DAW1 HYOU1 SPATA19 CCDC70 TSNAXIP1 KIF17 HES6 MORN5 SLC2A5 NDC80 BEND7 LY6K CFAP141 C20orf141 KIF12 MACF1 IGLL1 FAIM2 GRM2 FAM135B IHO1 HMOX2 MPP7 ZNF217 LYLDT1 FHL5 SMC2 FNDC11 RHPN1 WDR90 ECRG4 UNKL TTLL2 ADAD2 EHBP1 SMC1B ANGEL1 THAP9 PSD FCGRT CRACD SPACA1 CDCA3 YBX2 CAB39L LOC102723407 SSX2IP SPMIP9 ZNF610 GFPT2 OVOL1 RTKN2 FAM228A TXNDC2 ATP8B3 C16orf90 PCDH17 CACNA1H CFAP210 ORMDL3 PCDHGA5 C5orf52 ATP1A4 VHL LRP8 KDELR2 OTUB2 TMEM270 CFAP184 ZNF529 DUSP1 TSEN54 AKAP9 BNC1 CCNA1 FBXL16 POPDC1 MTFR1 CKAP2L STRBP CCDC42 MFAP3L CD19 C20orf144 PTH AASDHPPT ERICH2 RTL9 SPATA31G1 SYCE2 CCDC179 KLHL11 MTMR6 CPLX1 REC114 UBXN10 CXXC1 TBX1 CFAP97D1 RPL10L XPO5 NUP210L EFEMP2 CLXN COX6C ADHFE1 NUP188 LRRC23 KANSL1L GLIPR1L2 RSPH6A CLSPN MAP3K3 CSNK2B MIIP CHCHD7 JPT2 ZFAND4 RFX5 IL13 SLC6A8 CATSPERD C10orf67 INO80E ARF1 RIBC2 UBL4B SPPL2C IGHMBP2 AURKC UBR3 DNAAF11 C5orf58 CCNO WSCD1 GFRA3 ERBB4 PPA2 NMNAT3 C11orf42 LGR6 BRDT CAMLG DNAL4 PPP1R2C APH1B ADARB1 ENPP5 ZNF233 GALNT8 MT-ATP6 EFR3B NFKBIA PHKG2 CHIC2 CFAP53 CCDC185 FKBP5 CCT2 TDRD5 CYLC2 BAG1 POTEC C6orf141 NEDD1 SYCE3 HMGA1 DNAJB13 PPP2R2B MAD2L1 TAF9 C3orf22 BTBD6 IRGC SLC5A2 SPRTN RNF148 SEL1L2 IL13RA2 LRRC34 TEX15 DNAJC5B SIK2 CCNE2 SMKR1 CDCA2 CCDC200 RNF17 HYLS1 MS4A14 TMEM232 YPEL1 PFN4 CARTPT LYL1 ABCA10 DNAAF3 DCAF4L1 B3GALT4 UBQLN3 MEI1 SLK XRCC3 BRWD3 OXCT1 SYCP2 LRRIQ1 CRIP3 PFKL IZUMO4 COIL ATG9B ELOB FNBP1 PRRX2 PROCA1 DRC10 RBPMS TUBG1 IGFL2 SERPINA5 TMEM31 CEP55 TUBA3E PKNOX1 CWC25 SPATA3 CFAP126 MAK PINX1 NSUN7 SPINK2 ZNF536 SPACA3 RTL5 ACE ATP1A3 PRSS58 ASRGL1 DRICH1 ZNF213 CCDC188 CUL3 ADAM33 MPZL1 DNAJB8 ARGLU1 MDN1 BBIP1 PAOX SLC12A6 SGIP1 ASPA CCDC33 E2F1 WDTC1 SLFNL1 FAM229B RBMXL2 SPMIP7 TEX261 TMEM233 SPP1 TBC1D21 FREY1 POTEA B2M CDC45 COMP DDX25 CDC20 C4orf17 CORO2A TJP3 PRM1 CCDC34 ITPR2 GTSE1 MAP3K19 MAPK15 RPGRIP1 TMEM150C ANKRD42 CFAP45 SEPTIN12 PAQR9 NUDT21 TBCCD1 SPATA17 SERPINE2 NEFM MAP7D1 KNSTRN PPFIBP1 CFAP43 TEX13A MARCHF8 CSTL1 PFN3 C1orf159 AKAP6 RPP38 CPSF3 MFSD6L FBXO39 SIPA1L2 TAF5 MEIOB SPATA31H1 MBNL3 TSSC4 HCFC2 REXO5 ESPN PTN SPATA18 SLC22A23 LYZL6 DNAAF1 CCDC63 EHD1 DRC11L COX6B2 ACOT13 TDRD15 MYO3A PPP1R10 FEZF1 CACNB4 CFAP119 MT-CO1 WIPF3 KCNQ2 ARRDC1 TYSND1 LCA5L TSPAN1 H2BC1 RAB3IL1 ZNF117 PP2D1 FAM186B MRPL3 PRPH SOX30 PSMB7 ADCY10 TUBA3C EGR1 RANBP9 ABCC11 SHCBP1L COL20A1 MORN2 DIPK1B WDR88 FAM133A DALRD3 CCDC89 CDCA8 DEPDC7 PAPOLB CIMAP3 UBALD2 C8G DACT1 NCOA2 FBXO24 WBP2NL MS4A6E LGI1 PBK CNTD1 C9orf50 C19orf38 MTTP AUNIP ATP7B FAM24A PTGER4 SPATA1 CCDC178 KHDRBS3 IZUMO3 ULK2 TEX48 FAAH ATP6V1F TULP2 SLC25A29 WFDC3 ANKMY1 TRIM71 CCP110 ZNF473 TMEM89 TRIM14 ERICH6 MATCAP2 SETD4 PPP3CA LEKR1 CFAP299 INPP5E RGS22 FGL1 BOD1L2 SPATA46 FAM178B MCM7 C13orf46 PRSS37 PIERCE1 EVI5 GMCL2 MMADHC SLC4A8 MAPK12 SACK1F FRAT1 RCC2 HIRA DNAH17 FBXO46 FBXO25 TBC1D8 GFPT1 ZIC5 CLPB RABIF MAJIN EPPK1 ADAMTSL3 SPATA31F1 FAM217A VRK1 BRSK1 RHOBTB3 SPATA6 PIK3R3 COL25A1 TBC1D1 BNC2 MYO7A PPP1R1C TTK SSMEM1 FMR1NB ABRACL ABCC12 BBS5 CNTRL SSX3 C1orf56 CTSF CKLF TUBA3D NDUFAF3 HIPK4 COXFA4L3 NAPSA BPGM IRX2 BTBD1 TEX14 ARHGAP9 ROPN1B TTC21A LYRM1 EVI5L ITPRID1 ZC3H11D RTP1 PLEKHA6 ALLC CDC37L1 ZNF821 SERGEF DEUP1 FNDC8 PRKACG CPNE5 MT-CYB TRIM6 UQCR10 HJURP ZCWPW2 NPHP1 DLG4 PTCHD3 WDR87 USP2 CNKSR3 C14orf39 DRC2 CCIN CNNM3 DCHS1 CENPU CBY2 PTRHD1 STX3 SCN9A MRGBP DEF6 GPC6 CDHR2 TNP1 RNF212B LRRIQ3 CIMAP1D ZNF398 RANBP1 ADAM7 EIF4A1 UBR4 GTSF1 PHF7 AXIN2 DGAT2 PPP1R35 PABPC3 DNAH8 FOS TKTL1 ADAM30 CLIP4 SLC7A7 ZNRF4 ZNF569 PSD3 ZFR2 TCF15 FANCD2OS FARP2 SPMIP11 MICALL1 PRSS21 HIRIP3 LRRC4 CSE1L TRIP6 FOXO3 SKA1 MT-ND4 SYNGR4 SFMBT1 INA CENPK RDH5 TXNDC8 SLC49A3 CENPW DZIP1 GAMT IL23A PAK3 CIMAP1C TMCO5A KLK2 RFX8 BORCS6 ICAM5 RNF19B LANCL1 ACR CIT GLB1L FAM13A CATSPERG TMPRSS12 ZPBP CFAP251 MGAT4D ACTL10 ABCA8 PDILT CITED1 CMTM2 PHC2 AP3B1 AGBL3 NUP88 OAZ3 SPATA6L KLHDC9 STAT4 CCT4 ACTMAP TRIM42 ASF1B CXCL16 RNF113B RABL2B ISG20L2 SPA17 DIXDC1 ZBTB32 KLF11 TTC29 ANKRD61 ERICH3 ANKRD55 WNK3 BPIFA3 KEL EEF1AKMT4 PLEKHA4 RABL2A SYNE1 SAMD13 ANKRD27 MEIG1 MYBL1 ROPN1 NRG4 GPANK1 MLLT1 SPANXN3 ZCWPW1 IPO13 FAF1 CC2D2B AR ACSL1 NHERF2 CCDC86 RASSF3 CFAP91 ADGB RBM46 PCSK4 PCDHGA3 TSSK3 XRRA1 SPATA22 NR4A1 CYLC1 IFT81 CAMSAP1 SLC35E4 HAUS5 SAMD4A SLC52A3 HPS5 AKAP4 ICA1 AFAP1L1 PIWIL2 TBL2 CAPN2 NEK2 ZNRF2 TMEM202 DDX43 FBLN1 PRKCZ NME5 PDE1A NACA2 PPP2R3C LDHC FKBP6 PRIM1 CABYR NSG1 CFAP157 FMC1 GLT6D1 CFAP100 C10orf53 KNL1 CFAP36 ADAMTS13 SIRAL2 FEN1 C10orf62 SPMIP4 STPG1 PLD6 PLK3 RADIL RETREG1 AMN1 ODF2 THOC7 PLEKHH1 SLC25A35 TEX44 LRRCC1 PENK ZBBX PEX13 NEK10 FGFRL1 DNAI1 PIGV NAALAD2 MDH1B MS4A5 UBQLNL IGSF9 LACC1 SOHLH2 TMEM190 SLC25A31 TEKT3 SLC22A16 RDM1 PLIN1 CBARP RIMS1 TDRD10 HDGFL1 FSCN3 HPCA SPINT2 ZPBP2 SPATA9 MYADM ADSS1 OSCP1 SLC4A2 CATSPERE AK9 GEMIN2 ETV2 PLEKHH2 PSMF1 FAM181A DNAH2 IGF2BP2 ACTL7A LAMP2 CPNE2 C5 DDX4 NATD1 PODXL2 CALN1 PIWIL1 TCP11 TRIM17 POLR3C C12orf42 STRIP2 NCAPH MYRFL CLTCL1 ARHGAP18 EGFL7 RAB11FIP5 SOX5 FAAP24 RYR1 C9orf40 EMC9 H2AZ1 MEIOC RIMS3 PHOSPHO1 SURF2 KATNBL1 UBE2T PCDHGA2 ART3 TEKT1 CCDC7 EVX2 DNAJC18 CRIP2 MYOM3 PSORS1C1 FLACC1 RGSL1 PPP1R36 COPRS CATSPERT SELENOV SPEF1 PLK1 RNF151 ALPL ACRBP CHERP HENMT1 GSG1 GADD45B CFAP276 TTC6 ALKBH7 ADAM2 SRRM5 CHST13 CYTH1 SOHLH1 DMRTB1 KRT72 SYPL1 DNAJB14 FHIP2B CNTFR TMIGD3 TMEM102 GLT1D1 ZNF165 ENAH GSTT4 MET CFAP54 TSSK1B SPATS1 MTMR11 NME8 TNNI3 GATM DMC1 STK17B FKBP4 DUSP5 JUN MAGEC2 IDO2 AK7 ROPN1L LRTM3 LRGUK SPACDR WSB1 FANK1 GLTP SPMAP2 SCAND3 MTHFR TAB3 GARIN1B C20orf173 C8orf74 RPGRIP1L LRRK1 BOLL PRM2 SPATA4 ANKRD13A PFKP COL1A2 SEPTIN6 LUZP4 DUSP22 NAA38 ZNF708 CHRNB4 TP53TG5 C1QTNF3 SOCS7 TBPL1 INTS8 HMMR SOX2 DTL HDAC11 LAMA5 PNMA6F ZCCHC13 RBM10 TESC ARMH1 ATRX TMDD1 PNLDC1 AHRR LRWD1 NDUFB10 ODF1 CES4A DRC5 NELFE PIH1D2 FBF1 TBC1D25 MYCBPAP GOLGA6L10 SUN3 CFAP57 TSKS WDR47 ITGA10 MYCBP GREB1L VTN YEATS4 NUF2 PFDN6 C16orf96 RNF32 ABCC8 LIN7A EPHA8 PDCL2 HVCN1 DYNC2I2 KIF1C ARHGAP28 CHST15 RNF139 CRISP2 TKTL2 EFCAB6 CCT7 DPY19L2 GTSF1L SPMIP3 AKAP3 PKMYT1 FOXG1 LELP1 TSSK4 TRIP13 SLC9B1 TMEM131L GPD1L SYNE2 ANKRD30BL GAB2 ZNF318 DLGAP5 CEP15 IQCF1 CDKN3 ABCB7 SFXN2 TPGS2 B4GALT2 TEX38 TMC7 MRPS15 ZBTB3 NFIX CDKL3 H2AC1 NCAPG SH3GL3 TIPE3 ACSBG2 DUS3L HORMAD2 PLXDC2 MAP1B CCDC73 SYCP3 PARP4 ABHD8 DIAPH3 TMEM38B GKAP1 UBE2R2 PNN CERS3 SPANXN5 YIPF1 HSPA14 MUC1 DLC1 CSDC2 SWI5 SPACA7 SLCO6A1 PDHA2 TPPP2 APOBEC4 GALNTL5 KDM1A FOXM1 P3R3URF INSL6 RAMP2 ZMYND15 HTATIP2 GARIN3 SMPD2 COL17A1 AKAP14 GREB1 SIRPD NDUFS7 ASPM SPIRE1 NCAPG2 PRR19 TMEM225B MRPL17 EFCAB13 PIP5K1C SSBP2 CHCT1 DONSON POMP ODAD1 TMEM210 GDPD4 PLK2 RABGAP1L DCDC1 WWOX LDHAL6B KPNA5 SEMA4A PRCP ENKUR CACNA2D1 HMGB2 FAM50A MYLK3 ACTL7B LOXL1 MT-ATP8 TSACC IQGAP2 ATXN2 GID4 HSPB9 CMIP INF2 IFT122 ARID3A ACTRT2 ZMAT1 FAM187B RBM41 LRTOMT ZMYND12 GAPDHS OSGIN2 LACTB2 ZNF574 STARD6 UNC79 PPM1J PIK3CA ZNF879 SYT11 CHML CDCA4 ALKAL2 PLAT STAMBPL1 TEX55 SPAG8 TSGA10 ISLR2 SPANXD SLF2 CYP19A1 SPATA12 IPO4 TMEM212 NPC1 USP32 ZMYND10 TENT5C H3-5 SMCP RSPH1 ASZ1 TCL1A TAF10 REDIC1 CSNK2A2 GCNT4 LNP1 KLHL10 TTLL6 UNC119B HSPA2 NOL4 SPATA31F3 SPDYA CIMIP4 DNAH10 TEKT2 H4C3 HMGB4 TOP2A TLCD3B C2orf81 C16orf82 TPRKB IFT74 PCSK1N MBD3L1 SGCA PPP3R2 FAM53A EFCAB10 HAPSTR1 PDE4A HSF2 PAIP2B ESRP2 USP44 ANO1 FAM163A ELL2 FSIP2 LYZL4 KRT7 TBC1D32 MAP7D2 CMYA5 PDAP1 FOSB HROB SAMD9L KIAA1671 SACS ELOVL4 SFR1 ARHGEF39 GRIK5 CLPP H2AJ EPCIP LONRF2 PGK2 SLC2A14 PGPEP1L NUP93 TDRD6 TEX19 CCDC158
